Gene lists read by software from the paper's tables and supplementary files (Rummagene). Names were converted to human gene symbols, whatever the organism studied; row order is not kept.

Genes (21): BCL9, ZBED3, AXIN2, BAMBI, USP34, NDP, SFRP5, SOX10, WNT2, DLX5, WNT8B, APC, LRP5, GPC3, LEF1, ZNRF3, LRP4, FZD7, NKD2, DISC1, PYGO2
Column: NIHMS902664-supplement-3.xlsx-Supp_Table_2-Unnamed_1
Caption: Quantitect RT kit (Qiagen). qPCR expression analyses were performed with the indicated primer sets (**Table S3**)

Paper: PMC5662105
